Paper: PMC12700268 (part 2 of 4)
Gene lists read by software from the paper's tables and supplementary files (Rummagene). Names were converted to human gene symbols, whatever the organism studied; row order is not kept.

Column: rccm.202501-0217OCS2.xlsx-Table_S5_Sheet_2-names
Genes (1430): A2M ABCB10 ABCC1 ABCD2 ABCF2 ABHD14A ABHD17A ABL1 ABTB3 ACAD11 ACBD3 ACTB ACTG1 ACVR1 ACVR1C ACVR2A ADAM19 ADAM23 ADAMTS17 ADARB1 ADCK2 ADCY9 ADD1 ADK ADNP AEBP2 AFDN AFF1 AFF3 AFG2A AGBL5 AGFG1 AGFG2 AGO4 AGPAT3 AHCYL1 AHCYL2 AKNAD1 AKT1 AKT3 ALCAM ALKBH5 ALMS1 ALOX5 ALPK1 ALYREF AMBRA1 AMIGO1 ANK3 ANKHD1 ANKIB1 ANKMY1 ANKRD13A ANKRD13D ANKRD16 ANKRD28 ANKRD44 ANKS1A ANKS6 ANKUB1 AP1AR APOBR APOO APPL2 ARB2A ARF6 ARFGEF1 ARHGAP15 ARHGAP19 ARHGAP25 ARHGAP26 ARHGAP35 ARHGEF11 ARHGEF18 ARHGEF3 ARHGEF5 ARID1B ARIH1 ARL15 ARL2 ARL4C ARL6IP1 ARL8A ARMC9 ARMH4 ARPC1A ARPC1B ARPC4 ARSB ASAP1 ASB7 ASCC3 ASPHD2 ASXL1 ATF7 ATG10 ATG7 ATMIN ATP10A ATP11A ATP11B ATP11C ATP13A2 ATP13A3 ATP2C1 ATP5PO ATP8B1 ATP8B2 ATP9B ATPAF1 ATR ATRN ATXN1 ATXN7 AVEN AXIN1 B2M B3GALT6 B3GNT9 B4GALT5 BABAM2 BACC1 BAHD1 BAIAP2L1 BAX BBS9 BCAS3 BCL11B BCL2 BCL2L1 BCL3 BCL6 BCL7C BCR BEST1 BHLHE40 BICRAL BIRC6 BLOC1S1 BMI1 BMPR1A BOD1 BOLA2 BORCS8 BPNT2 BPTF BRD10 BRD7 BRI3 BTBD2 BTBD6 BTRC C11orf65 C11orf68 C11orf71 C11orf98 C14orf39 C17orf100 C17orf67 C1S C1orf122 C1orf50 C2CD2L C2orf81 C5orf58 C7orf25 C8orf82 CAB39 CAMK1D CAMK2D CAMK2N1 CAMKMT CAMSAP1 CAPN10 CAPNS1 CARD11 CARD9 CARM1 CARMIL2 CARS2 CASD1 CASK CASTOR2 CATSPERB CBX4 CCDC102A CCDC134 CCDC142 CCDC146 CCDC61 CCDC7 CCDC71L CCDC85C CCDC88C CCDC9 CCDC91 CCDC92 CCNH CCNQ CCNY CCNYL1 CCR2 CCR8 CCSAP CD226 CD302 CD52 CD81 CD96 CDC14A CDC34 CDH23 CDIPT CDK19 CDK2AP1 CDKAL1 CDKL1 CDKN2A CDKN2D CDR2 CDRT4 CDV3 CDYL CDYL2 CEBPB CELF2 CENPB CEP112 CEP128 CERS6 CFAP210 CFL1 CHKB CHMP4A CHPT1 CHRM3 CHST11 CHST14 CHSY1 CIDEB CISD3 CISH CITED4 CIZ1 CKLF CLIC1 CLK2 CLN3 CLPTM1L CLYBL CMPK1 CMTM8 CNBD2 CNNM2 CNNM3 CNOT11 CNPY2 COG5 COG7 COG8 COMMD10 COMMD3 COMMD7 COP1 COPRS CORO1A CORO1B CORO7 CPEB3 CPNE8 CPOX CPT1A CRADD CRAMP1 CRIP1 CRYBG1 CSAD CSK CSNK1E CSNK1G1 CSNK1G2 CSNK2A2 CSNK2B CTBP1 CTCF CTDNEP1 CTLA4 CTSD CTSZ CTU1 CUBN CUL3 CYBA CYFIP1 CYSLTR2 DAB1 DBP DCAF15 DDX19B DDX39B DDX51 DEAF1 DENND1A DENND1B DENND5A DEXI DGAT1 DGKH DGKZ DHFR DHX34 DIABLO DIAPH1 DIAPH2 DIP2C DISC1 DLEC1 DLEU7 DLG1 DLG2 DLG3 DLGAP1 DMTN DMWD DNAAF10 DNAAF5 DNAAF9 DNAJC13 DNAJC21 DNLZ DNM2 DNM3 DOCK10 DOCK2 DOCK3 DOCK8 DOCK9 DOK6 DONSON DPY19L1 DPYD DRC8 DTNBP1 DTX1 DUS1L DUS2 DUSP16 DUSP5 DUT DVL3 DYNLL2 DYNLT2B DYRK1A DYRK2 E2F4 EBPL ECH1 ECI1 EDA EEF1E1 EEF1G EEFSEC EEIG2 EFCAB13 EFHD2 EGLN1 EGLN2 EGLN3 EHBP1 EHBP1L1 EID2 EID2B EIF3B EIF4A1 EIF4E3 EIF4G3 ELAPOR2 ELMO1 ELP4 EMG1 EMILIN2 ENDOG ENOX2 ENTR1 EPC2 EPS15 ERC1 ERCC6L2 ERMP1 ERN1 ERO1A ESR1 ESR2 ESRRA ESYT2 ETS1 ETV6 EVA1B EVI2B EVI5L EXOC4 EXOC6 EXOC6B EXOC8 EXOSC6 EXT1 F5 FAAH2 FAF1 FAM107B FAM117A FAM117B FAM120A FAM13A FAM149B1 FAM168A FAM184A FAM193A FAM20B FAM229B FAM241A FAM3C FAM76B FAM89A FAM89B FANCE FANCI FAR1 FAR2 FARS2 FBH1 FBRSL1 FBXL14 FBXL15 FBXL16 FBXL17 FBXL6 FBXL8 FBXO10 FBXO11 FBXO2 FBXO33 FBXO45 FBXO46 FBXW4 FBXW7 FBXW8 FCHSD2 FDX2 FHIT FILIP1L FIRRM FKBP5 FMN1 FMNL1 FNDC3A FNDC3B FNTB FOCAD FOXK1 FOXK2 FOXO1 FPGT FRAT1 FRAT2 FRY FUT7 FUT8 FXN FXR2 FYN GAB2 GABBR1 GALK2 GALNT1 GALNT10 GALNT12 GALNT7 GAREM1 GBP5 GCLC GDAP1 GDF11 GIMAP4 GIMAP5 GIPC1 GIT1 GLCCI1 GLI4 GLRX5 GLS GMDS GNA12 GNA13 GNAI2 GNAQ GNAS GNB1 GNG10 GOLGA7B GOLGA8A GOSR2 GPD2 GPHN GPRIN3 GPS2 GPSM2 GRAMD1A GREM2 GRIP1 GRK2 GRK6 GSK3A GSPT1 GSTM1 GTF2H4 GTPBP6 H1-10 H1-2 H1-3 H1-4 H1-5 H2AC11 H2AC13 H2AC17 H2AC6 HABP4 HCN2 HDAC4 HDAC8 HDGF HDGFL2 HDGFL3 HEBP2 HECA HECTD4 HECW2 HERC3 HERC4 HFM1 HGH1 HIC2 HIGD1A HIPK2 HIRA HIVEP3 HLA-A HLA-DRB1 HLA-G HLCS HMCES HMGXB3 HNRNPAB HNRNPD HNRNPUL2 HOOK2 HRAS HS2ST1 HSD17B1 HSPA1A HYCC1 IER5 IFFO2 IFI30 IFITM1 IFITM2 IFNAR2 IFT54 IFT80 IGF2R IGFLR1 IGSF9B IKZF1 IL18R1 IL2RG IL32 IL7 IL7R IMMP2L IMP3 INKA2 INO80B INPP4A INPP4B INPP5A INPPL1 INTS7 INVS IPO4 IQGAP1 IQGAP2 IRAK1 IRF2BP1 IRF9 ISM1 ITFG1 ITGA4 ITGA6 ITGB1 ITK ITPR2 JAK2 JCHAIN JMJD7 JMJD8 JMY JRKL JUND KANK1 KANSL1L KAT2B KCMF1 KCNQ1 KCTD17 KCTD2 KDM1A KDM3B KDM4A KHDRBS1 KIAA0825 KIAA2013 KIF21B KIF2A KIF5C KIFC2 KLF12 KLF13 KLF16 KLF2 KLHDC10 KLHL2 KLHL5 KLRK1 KMT2A KMT2B KMT5A KMT5B L3MBTL3 LAPTM4B LARP4B LCORL LCP1 LDAH LDB1 LDLRAD4 LEF1 LFNG LHFPL5 LIME1 LLGL2 LMF1 LMNB2 LMTK3 LOC102724594 LPCAT1 LPGAT1 LPP LRBA LRFN3 LRP8 LRRC37A3 LRRC8A LRRC8C LSM14B LTB LTB4R2 LY75 LYL1 LYSET MAF MAGI3 MALT1 MAML1 MAML2 MAN1A1 MAN2A2 MAP2K2 MAP2K4 MAP3K1 MAP3K10 MAP3K12 MAP3K3 MAP3K4 MAP3K5 MAP4K3 MAP4K4 MAPK1 MAPK11 MAPK14 MAPK3 MAPK8 MAPK9 MAPKAP1 MAPKAPK2 MAPKAPK5 MARCHF2 MARCHF8 MARCHF9 MARK2 MARK4 MAZ MB21D2 MBD2 MBD3 MBD5 MBNL1 MBNL3 MBOAT7 MBTD1 MCF2L2 MCM9 MCOLN2 MCU MDFIC MED12L MED13L MEGF9 METRN MEX3C MFSD12 MFSD6 MGAT4B MGAT5 MIB1 MICALL1 MICU3 MID2 MIF MKLN1 MKNK2 MLLT1 MMP24 MMP24OS MOGS MORC2 MORC4 MOSMO MPND MPRIP MRGBP MSANTD2 MSH3 MSRB2 MTA1 MTAP MTCL3 MTCP1 MTFR1 MTHFD1L MTMR1 MTMR8 MTURN MXD4 MXI1 MXRA7 MYBL1 MYCBP MYH9 MYL12A MYL6 MYO16 MYO1D MYO5A MYO9B MYOM2 MYPOP MZT2A MZT2B N4BP1 NAA10 NACC1 NACC2 NADK2 NAGLU NAP1L4 NBAS NBEA NBEAL1 NBEAL2 NBPF26 NCALD NCK2 NCOA1 NCOA6 NCOR2 NDST2 NDUFA11 NDUFA13 NDUFA7 NDUFAF6 NDUFB8 NDUFC2 NEK7 NELFB NENF NEO1 NETO2 NEXMIF NFE2L3 NFKB1 NHEJ1 NICN1 NIN NLK NME1 NME2 NOL12 NPDC1 NPEPL1 NPHP3 NPLOC4 NPTN NR2C2 NR3C2 NSF NSMCE2 NSMCE3 NSMF NUDT3 OGFRL1 OOEP OPN3 OPRM1 ORAI1 OSBP OSBPL11 OTUD4 OTUD5 P2RX5 PABPN1 PACS1 PACS2 PALM2AKAP2 PAM PAM16 PAQR3 PARL PARP4 PATJ PAXBP1 PBX2 PBX3 PCBP1 PCCA PCNX1 PDCD7 PDE3A PDE3B PDE5A PDE7A PDS5A PDSS2 PDXK PDXP PELI2 PEX6 PFN1 PGAM5 PGAP6 PGP PGRMC2 PHACTR2 PHC1 PHC2 PHF10 PHF2 PHLPP1 PHTF2 PI4K2B PICALM PIGK PIK3CA PIK3R2 PIK3R5 PINK1 PINX1 PIP4K2A PIP5K1B PITPNA PITPNC1 PKD2 PKD2L2 PKP4 PLB1 PLCB1 PLCL1 PLCL2 PLEKHA7 PLEKHM2 PLEKHO1 PLEKHO2 PLPP1 PLSCR3 PLXNA4 PLXNC1 PMF1 PNRC1 POLA1 POLR2J3 POM121C POMGNT1 PPAN PPFIA1 PPM1L PPP1R12B PPP1R13B PPP1R14B PPP1R35 PPP1R3B PPP1R3F PPP2CB PPP2R2B PPP2R2D PPP2R3B PPP2R5A PPP3CA PPP3CB PPP3R1 PPP6R1 PRDM1 PREX1 PRH1 PRIM2 PRKACA PRKCA PRKCB PRKCE PRKCH PRKCQ PRKN PRPF40B PRR29 PRR5 PSMA1 PSMA2 PTBP2 PTDSS2 PTEN PTGDS PTOV1 PTP4A2 PTPN13 PTPN18 PTPRA PTPRC PTPRCAP PTPRJ PURA PURB PXMP2 PYCARD PYCR2 PYHIN1 PZP QKI QTMAN R3HCC1L R3HDM2 RAB11FIP2 RAB11FIP3 RAB12 RAB21 RAB22A RAB40C RAB43 RAB4B RABGAP1L RABL6 RAC2 RAD50 RAD51B RAI1 RALBP1 RALGAPA2 RALGDS RANBP9 RAP1GAP2 RAP1GDS1 RAP2A RAPGEF1 RAPGEF2 RAPGEF6 RASA1 RASA3 RASA4 RASGRF2 RASGRP1 RASSF3 RB1 RBAK RBFOX2 RBM14 RBM15B RBM27 RBM38 RCAN1 RCC1L RCOR1 REEP3 REPIN1 RETREG1 RETREG2 REV3L REXO1 RFNG RFX3 RFX7 RGPD8 RHBDD1 RHOC RIPOR2 RMI2 RNASEK RNF111 RNF157 RNF169 RNF187 RNF19B RNF220 RNF38 RNGTT RNPEPL1 ROCK2 RORA RRAS RRAS2 RRP36 RUFY1 RUFY3 RUNX1 RUNX2 RYK S100A4 S100A6 S1PR4 SAMD10 SAMD12 SAMD4B SAMHD1 SAP30 SAP30L SARM1 SARNP SBF2 SBK1 SCAPER SCFD1 SCFD2 SCLT1 SCMH1 SCN11A SDHAF2 SEC22A SEL1L3 SELENON SELENOO SELL SELPLG SEMA4D SEPHS1 SERF2 SET SFMBT1 SFMBT2 SGMS1 SGPP1 SGPP2 SH3BGRL3 SH3D19 SH3GLB2 SHLD2 SIAH2 SIDT1 SIK3 SIPA1 SIPA1L1 SIRT1 SKAP1 SLAIN1 SLAMF6 SLC10A7 SLC12A2 SLC14A1 SLC15A4 SLC1A5 SLC22A23 SLC25A23 SLC25A24 SLC25A28 SLC25A42 SLC2A4RG SLC33A1 SLC35A1 SLC35D1 SLC35D2 SLC35F1 SLC39A10 SLC39A11 SLC39A3 SLC45A4 SLC4A7 SLC52A2 SLC60A2 SLC71A2 SLC9A9 SLCO3A1 SLCO5A1 SLFN5 SLK SLX4IP SMAD3 SMAD4 SMAP2 SMARCA2 SMARCA5 SMARCC1 SMARCD2 SMCO4 SMPD2 SMURF1 SMYD3 SNED1 SNF8 SNTA1 SNTB1 SNTB2 SNTG2 SNX15 SNX24 SNX25 SNX30 SOCS1 SOCS3 SOS1 SOS2 SPAG6 SPATA1 SPATA6L SPECC1L SPIDR SPINDOC SPOPL SPPL3 SRBD1 SRCAP SRF SRGAP2 SRGAP2C SRM SRRD SRRM2 SRSF2 SRSF9 SRXN1 SSBP3 SSBP4 ST6GAL1 ST6GALNAC6 ST8SIA1 STAG1 STAMBPL1 STAT1 STAT5B STAU2 STEAP1B STIM2 STIMATE STK10 STK11 STK24 STK39 STRADB STRBP STRN STRN3 STT3B STUB1 STX2 STXBP4 STXBP5 SUMF1 SUN2 SUPT3H SUSD1 SUSD4 SUZ12 SV2C SYDE2 SYNC SYNE2 SYNJ2BP TAB2 TAB3 TADA2B TAF10 TANC2 TAP2 TAPT1 TARDBP TATDN2 TBC1D10B TBC1D19 TBC1D22A TBC1D2B TBC1D32 TBC1D5 TBCEL TBCK TBL1X TBL1XR1 TBXAS1 TCEA2 TCF12 TCF3 TCF7 TCFL5 TDRD3 TENT4A TERF2 TESK1 TEX14 TFDP1 TFEB TG TGFB1 TGFBR1 THADA THAP11 THAP12 THEMIS TIAM2 TLK2 TLN1 TLNRD1 TM9SF3 TMBIM4 TMCC1 TMED7 TMEM117 TMEM120B TMEM127 TMEM131 TMEM135 TMEM156 TMEM161B TMEM164 TMEM181 TMEM203 TMEM238 TMEM250 TMEM259 TMEM268 TMEM35B TMEM64 TMEM65 TMOD1 TMSB10 TMSB4X TMTC2 TNFSF10 TNFSF12 TNFSF8 TNKS TNKS2 TNRC6A TOP2B TOP6BL TOX TP53INP1 TPGS1 TPK1 TPRG1L TPT1 TRAK1 TRAPPC10 TRAPPC12 TRAPPC5 TRAPPC8 TRAPPC9 TRIM24 TRIM28 TRIM34 TRIM59 TRIOBP TRPC1 TRPS1 TSC22D1 TSHZ2 TSNAX TSPAN18 TSPAN5 TSR3 TTC19 TTC33 TTC9 TUT1 TVP23C TXNDC5 TXNIP TXNL4A U2AF1 UBAC1 UBALD2 UBE2F UBE2H UBE2M UBE2O UBE2Q1 UBE2R2 UBE2S UBE2V1 UBE2W UBE2Z UBE3C UBFD1 UBR3 UGCG ULK1 ULK4 UMAD1 UNC93B1 UPF1 URI1 USP12 USP13 USP24 USP25 USP32 USP9Y UST UTRN VAMP2 VAV3 VEGFB VIM VKORC1 VKORC1L1 VOPP1 VPS13B VPS13C VPS33A VPS33B VPS41 VPS54 VTI1A VWA8 WDPCP WDR7 WDR81 WIZ WNK1 WNT5B WRNIP1 WSB2 WWOX WWP1 XKR6 XPC XPO6 XPO7 XPR1 XRCC4 XRN1 XRRA1 XYLT1 YBX3 YPEL3 YRDC YTHDF1 YWHAH ZBED4 ZBTB11 ZBTB22 ZBTB7A ZC4H2 ZCCHC2 ZCCHC7 ZCWPW2 ZDHHC18 ZDHHC2 ZDHHC20 ZDHHC8 ZFAND3 ZFC3H1 ZFP91 ZFPM1 ZFYVE28 ZHX3 ZMIZ1 ZMYM4 ZMYM6 ZMYND11 ZMYND19 ZNF12 ZNF251 ZNF282 ZNF316 ZNF337 ZNF358 ZNF407 ZNF48 ZNF512B ZNF513 ZNF544 ZNF565 ZNF579 ZNF587B ZNF598 ZNF609 ZNF626 ZNF639 ZNF652 ZNF700 ZNF709 ZNF710 ZNF775 ZNF777 ZNF782 ZNF787 ZNF831 ZNF839 ZNF852 ZNRF1 ZNRF2 ZRANB3 ZSCAN32 ZSWIM5 ZSWIM6 ZSWIM9 ZXDC

Column: rccm.202501-0217OCS2.xlsx-Table_S5_Sheet_3-names
Genes (1553): A2M ABCB10 ABCC1 ABCF2 ABHD14A ABHD17A ABL1 ABO ABTB3 ACAA2 ACAD11 ACBD3 ACTB ACTG1 ACVR1 ACVR1C ACVR2A ADAM10 ADAM19 ADAM23 ADAMTS17 ADARB1 ADCK2 ADCY9 ADD1 ADK ADNP ADNP2 ADO AEBP2 AFDN AFF1 AFG2A AGAP3 AGBL5 AGFG1 AGFG2 AGO4 AGPAT3 AGPAT4 AGPS AHCYL1 AHCYL2 AKAP8L AKNAD1 AKT1 AKT3 ALCAM ALKBH5 ALOX5 ALPK1 ALYREF AMBRA1 ANK3 ANKHD1 ANKIB1 ANKMY1 ANKRD11 ANKRD13A ANKRD13D ANKRD16 ANKRD17 ANKRD28 ANKRD36 ANKRD40 ANKRD44 ANKS1A ANKS6 ANKUB1 AP1AR APOBR APOO APPL2 ARAP2 ARB2A AREG ARF6 ARFGEF1 ARHGAP15 ARHGAP19 ARHGAP25 ARHGAP26 ARHGAP35 ARHGEF11 ARHGEF18 ARHGEF3 ARHGEF5 ARID1B ARIH1 ARL15 ARL2 ARL4C ARL6IP1 ARL8A ARMC9 ARMH4 ARPC1A ARPC1B ARPC4 ARRDC3 ARSB ASAP1 ASB7 ASCC3 ASXL1 ATF7 ATG10 ATG7 ATMIN ATP10A ATP11A ATP11B ATP11C ATP13A2 ATP13A3 ATP2C1 ATP5PO ATP6V1E2 ATP8A1 ATP8B1 ATP8B2 ATP9B ATPAF1 ATR ATRN ATXN1 ATXN7 AVEN AXIN1 B2M B3GALT6 B3GNT9 B4GALT5 BABAM2 BACC1 BAHD1 BAIAP2L1 BAX BBS9 BCAS3 BCL11B BCL2 BCL2L1 BCL3 BCL6 BCL7C BCR BEST1 BHLHE40 BICRAL BIRC6 BLOC1S1 BMP2K BOD1L1 BOLA2 BORCS8 BPNT2 BPTF BRD10 BRD7 BRI3 BRI3BP BTBD1 BTBD2 BTBD6 BTG1 BTRC C11orf65 C11orf68 C11orf71 C11orf98 C14orf39 C17orf100 C17orf67 C1GALT1C1 C1S C1orf122 C1orf50 C2CD2L C2orf81 C5orf58 C7orf25 C8orf82 C9orf72 CAB39 CACNA1I CAMK1D CAMK2D CAMK2N1 CAMKMT CAMSAP1 CAPNS1 CARD11 CARD9 CARM1 CARMIL2 CARS2 CASD1 CASK CASS4 CASTOR2 CATSPERB CBFB CBLB CBX4 CCDC102A CCDC134 CCDC142 CCDC146 CCDC39 CCDC61 CCDC7 CCDC71L CCDC85C CCDC88C CCDC9 CCDC91 CCDC92 CCND3 CCNH CCNQ CCNY CCNYL1 CD302 CD55 CD59 CD69 CD81 CD96 CDC14A CDC34 CDH23 CDIPT CDK19 CDK2AP1 CDK6 CDK9 CDKAL1 CDKN2A CDKN2D CDR2 CDV3 CDYL CDYL2 CEBPB CELF2 CEMIP2 CENPB CEP120 CEP128 CEP95 CERS6 CFAP210 CFL1 CHCHD3 CHKB CHMP4A CHPT1 CHRM3 CHST11 CHST14 CHSY1 CIDEB CISD3 CISH CITED4 CIZ1 CKLF CLIC1 CLK2 CLN3 CLPTM1L CLYBL CMPK1 CMTM8 CNBD2 CNNM2 CNNM3 CNNM4 CNOT11 CNOT6 CNOT6L CNPY2 COG5 COG7 COG8 COMMD10 COMMD3 COMMD7 COP1 COPRS CORO1A CORO1B CORO7 CPEB3 CPNE8 CPOX CPT1A CRADD CRAMP1 CRIP1 CRTC3 CRYBG1 CSAD CSK CSNK1E CSNK1G1 CSNK1G2 CSNK2A2 CSNK2B CTBP1 CTCF CTDNEP1 CTLA4 CTSD CTSZ CTU1 CUBN CUL3 CYBA CYFIP1 CYLD CYSLTR2 DAB1 DAZAP1 DBP DCAF15 DDX19B DDX39B DDX51 DEAF1 DENND1A DENND1B DENND5A DENND6A DEXI DGAT1 DGKH DGKZ DHFR DHX32 DHX34 DIABLO DIAPH1 DIAPH2 DIP2C DISC1 DLEC1 DLEU7 DLG1 DLG2 DLG3 DMTN DMWD DNAAF10 DNAAF5 DNAAF9 DNAJC13 DNAJC21 DNLZ DNM2 DNM3 DOCK10 DOCK2 DOCK3 DOCK8 DOCK9 DOK6 DONSON DPY19L1 DPYD DRC8 DST DTNBP1 DTX1 DUS1L DUS2 DUSP16 DUSP5 DUT DVL3 DYNLL2 DYNLT1 DYNLT2B DYRK1A E2F4 EBPL ECH1 ECI1 EDA EEF1E1 EEF1G EEFSEC EEIG2 EFCAB13 EFHD2 EGLN1 EGLN3 EHBP1 EHBP1L1 EID2 EIF3B EIF4A1 EIF4E3 EIF4G3 ELAPOR2 ELK4 ELMO1 ELP4 EMG1 ENDOG ENOX2 ENTR1 EPC2 EPS15 ERC1 ERCC6L2 ERGIC1 ERMP1 ERN1 ERO1A ESR1 ESR2 ESRRA ESYT2 ETS1 ETV6 EVA1B EVI2B EVI5L EXOC4 EXOC6 EXOC6B EXOC8 EXOSC6 EXT1 F5 FAAH2 FAF1 FAM107B FAM117A FAM117B FAM120A FAM13A FAM149B1 FAM168A FAM184A FAM193A FAM20B FAM241A FAM3C FAM76B FAM89A FAM89B FANCE FANCI FAR1 FAR2 FARS2 FBH1 FBRSL1 FBXL14 FBXL15 FBXL16 FBXL17 FBXL6 FBXL8 FBXO10 FBXO11 FBXO2 FBXO33 FBXO45 FBXO46 FBXW4 FBXW7 FBXW8 FCHSD2 FDX2 FDXACB1 FERRY3 FHIT FILIP1L FIRRM FKBP5 FMN1 FMNL1 FNDC10 FNDC3A FNDC3B FOCAD FOXK1 FOXK2 FOXO1 FPGT FRAT1 FRAT2 FRMD4B FRY FUT7 FUT8 FXN FYN GAB2 GABBR1 GADD45A GALNT1 GALNT10 GALNT12 GALNT7 GAPDH GAREM1 GATAD2A GCLC GDAP1 GDF11 GIMAP4 GIMAP5 GIPC1 GIT1 GLCCI1 GLI4 GLRX5 GLS GMDS GMFG GNA12 GNA13 GNAI2 GNAQ GNAS GNB1 GNG10 GOLGA7B GOLGA8A GOSR2 GPCPD1 GPD2 GPHN GPR150 GPR171 GPRIN3 GPS2 GPSM2 GRAMD1A GRAMD2B GREM2 GRK2 GRK6 GSK3A GSPT1 GSTM1 GTF2H4 GTPBP6 H1-10 H1-2 H1-3 H1-4 H1-5 H2AC11 H2AC13 H2AC17 HABP4 HCN2 HDAC4 HDAC8 HDGF HDGFL2 HDGFL3 HEBP2 HECA HECTD4 HECW2 HEG1 HERC3 HERC4 HEXA HFM1 HIC2 HIGD1A HIPK2 HIRA HIVEP3 HLA-A HLA-DRB1 HLA-G HLCS HMCES HMGXB3 HNRNPA2B1 HNRNPAB HNRNPD HNRNPU HNRNPUL2 HOOK2 HRAS HS2ST1 HSD17B1 HYCC1 IFFO2 IFI30 IFITM1 IFITM2 IFNAR2 IFT122 IFT54 IFT80 IGF2R IGFLR1 IGSF9B IKZF1 IL12RB2 IL18R1 IL2RA IL2RG IL32 IL7 IL7R IMMP2L IMP3 INKA2 INO80B INPP4A INPP4B INPP5A INPPL1 INTS7 INVS IPO4 IQGAP1 IQGAP2 IRAK1 IRF2BP1 IRF9 ISM1 ITFG1 ITGA4 ITGA6 ITGB1 ITK ITPKB ITPR2 JAK2 JAK3 JMJD7 JMJD8 JMY JRKL JUND KANK1 KANSL1L KAT2B KATNAL1 KCMF1 KCNQ1 KCTD17 KCTD2 KDM1A KDM3B KDM4A KHDRBS1 KHNYN KIAA0825 KIAA2013 KIF21B KIF5C KIFC2 KLF11 KLF12 KLF13 KLF16 KLF2 KLHDC10 KLHL2 KLHL5 KLRK1 KMT2A KMT2B KMT5A KSR1 L3MBTL3 LAPTM4B LARP4B LCORL LCP1 LDAH LDB1 LDLRAD4 LEF1 LENG9 LFNG LGALS1 LHFPL5 LIME1 LIMK1 LIMS2 LLGL2 LMF1 LMNB2 LMTK3 LOC102724594 LPCAT1 LPGAT1 LPP LRBA LRFN3 LRIG1 LRP8 LRRC37A3 LRRC8A LRRC8B LRRC8C LSM14B LTB LTB4R2 LY75 LY96 LYL1 MAF MAGI3 MALT1 MAML1 MAML2 MAN1A1 MAN2A1 MAN2A2 MAP2K2 MAP2K4 MAP3K1 MAP3K10 MAP3K12 MAP3K2 MAP3K3 MAP3K4 MAP3K5 MAP4K3 MAP4K4 MAPK1 MAPK11 MAPK14 MAPK3 MAPK8 MAPK9 MAPKAP1 MAPKAPK2 MAPKAPK5 MARCHF2 MARCHF8 MARCHF9 MARK2 MARK3 MARK4 MAZ MB21D2 MBD2 MBD3 MBD5 MBNL1 MBOAT7 MBTD1 MCF2L2 MCM9 MCOLN2 MCU MDFIC MED12L MED13L MED26 MEGF9 MEOX1 METRN METRNL MEX3C MFHAS1 MFSD12 MFSD6 MGAT4B MGAT5 MIB1 MICALL1 MICU3 MID2 MIF MKLN1 MKNK2 MLLT1 MMP24 MMP24OS MOGS MORC2 MORC4 MOSMO MPND MPRIP MRGBP MSANTD3 MSH3 MSRB2 MTA1 MTAP MTCL3 MTCP1 MTFR1 MTHFD1L MTMR1 MTMR8 MTURN MXD4 MXI1 MXRA7 MYB MYBL1 MYCBP MYH9 MYL12A MYL6 MYO1D MYO5A MYO9B MYOM2 MZT2A MZT2B N4BP1 N4BP2 NAA10 NACC1 NACC2 NADK NADK2 NAGLU NAP1L4 NBAS NBEA NBEAL1 NBEAL2 NBPF26 NCALD NCK2 NCOA1 NCOA2 NCOA6 NCOR2 NDST2 NDUFA11 NDUFA13 NDUFA7 NDUFA9 NDUFAF6 NDUFB8 NDUFC2 NEDD9 NEK7 NELFB NENF NEO1 NETO2 NEXMIF NFE2L3 NFIL3 NFKB1 NFKBIZ NHEJ1 NICN1 NICOL1 NIN NIPA1 NKRF NLK NME1 NME2 NOL12 NPDC1 NPEPL1 NPHP3 NPIPB13 NPLOC4 NR2C2 NR3C2 NSF NSMCE2 NSMCE3 NSMF NT5C2 NUDT3 OGFRL1 OOEP OPN3 OPRM1 ORAI1 ORAI3 OSBP OSBPL11 OSM OTUD4 OTUD5 OTULIN P2RX5 PABPN1 PACS1 PACS2 PALM2AKAP2 PAM PAM16 PAQR3 PARL PARP4 PATJ PAXBP1 PBRM1 PBX2 PBX3 PCCA PCGF5 PCNX1 PDCD7 PDE3A PDE3B PDE4B PDE4D PDE5A PDE7A PDS5A PDSS2 PDXK PDXP PDZD8 PELI2 PELI3 PEX6 PFN1 PGAM5 PGAP1 PGAP6 PGP PGRMC2 PHACTR2 PHC1 PHC2 PHF10 PHF2 PHLPP1 PHTF1 PHTF2 PI4K2B PICALM PIGK PIK3CA PIK3R1 PIK3R2 PIK3R5 PIM2 PINK1 PINX1 PIP4K2A PIP5K1B PITPNA PITPNC1 PITPNM1 PKD2 PKD2L2 PKN1 PKP4 PLB1 PLCB1 PLCL1 PLCL2 PLEKHA7 PLEKHM2 PLEKHO2 PLPP1 PLSCR3 PLXNA4 PLXNC1 PMF1 PNRC1 POLA1 POLR2J3 POM121C POMGNT1 POU2F1 PPAN PPCDC PPFIA1 PPM1L PPP1R12B PPP1R13B PPP1R14B PPP1R16B PPP1R35 PPP1R3B PPP1R3F PPP2CB PPP2R2D PPP2R3B PPP2R5A PPP3CA PPP3CB PPP3R1 PPP6R1 PRDM1 PREX1 PRH1 PRIM2 PRKACA PRKCA PRKCB PRKCE PRKCH PRKCQ PRKN PRPF40B PRR29 PRR5 PSMA1 PSMA2 PTBP2 PTDSS2 PTEN PTGDS PTGER2 PTOV1 PTP4A2 PTPN13 PTPN18 PTPN22 PTPRA PTPRC PTPRCAP PTPRJ PTPRM PURA PURB PXMP2 PYCR2 PYHIN1 PZP QKI R3HCC1L R3HDM2 RAB11FIP2 RAB11FIP3 RAB11FIP5 RAB12 RAB21 RAB22A RAB40C RAB43 RAB4B RABGAP1L RABL3 RABL6 RAC2 RAD50 RAD51B RAI1 RALBP1 RALGAPA2 RALGDS RANBP9 RAP1GAP2 RAP1GDS1 RAP2A RAPGEF1 RAPGEF2 RAPGEF6 RASA1 RASA2 RASA3 RASA4 RASGRF2 RASGRP1 RASSF3 RB1 RBAK RBFOX2 RBM14 RBM15B RBM27 RBM38 RBMS1 RCAN1 RCC1L RCC2 RCOR1 REEP3 REPIN1 RETREG1 RETREG2 REV3L REXO1 RFNG RFX3 RFX7 RGPD8 RHBDD1 RHOC RHOQ RIPOR2 RMI2 RNASEK RNF103 RNF111 RNF139 RNF157 RNF169 RNF187 RNF19A RNF19B RNF220 RNF38 RNGTT RNPEPL1 ROCK2 RORA RRAGD RRAS RRAS2 RRP36 RTKN2 RUFY1 RUFY3 RUNX1 RUNX2 RYK S100A4 S100A6 S1PR4 SAMD1 SAMD12 SAMD4B SAMHD1 SAP30 SAP30L SARNP SBF2 SBNO2 SCAPER SCFD1 SCFD2 SCLT1 SCMH1 SCN11A SDHAF2 SEC22A SEL1L3 SELENOI SELENON SELENOO SELL SELPLG SEMA4D SENP3 SEPHS1 SERF2 SESN3 SET SFMBT1 SFMBT2 SGMS1 SGPP1 SGPP2 SH3BGRL3 SH3D19 SH3GLB2 SHLD2 SHPK SIAH2 SIDT1 SIK3 SIL1 SIPA1 SIPA1L1 SIRT1 SKAP1 SLAIN1 SLAMF6 SLC10A7 SLC12A2 SLC15A4 SLC1A5 SLC22A23 SLC25A23 SLC25A24 SLC25A28 SLC25A42 SLC25A53 SLC26A3 SLC2A4RG SLC33A1 SLC35A1 SLC35D1 SLC35D2 SLC35F1 SLC36A4 SLC39A10 SLC39A11 SLC39A3 SLC45A4 SLC4A5 SLC4A7 SLC52A2 SLC60A2 SLC71A2 SLC9A9 SLC9B1 SLCO3A1 SLCO5A1 SLK SLX4IP SMAD3 SMAD4 SMAP2 SMARCA2 SMARCC1 SMARCD2 SMARCD3 SMCHD1 SMCO4 SMIM13 SMPD2 SMURF1 SMYD3 SNED1 SNF8 SNN SNTA1 SNTB1 SNTB2 SNTG2 SNX15 SNX24 SNX25 SNX30 SOCS1 SOCS3 SOS1 SOS2 SP140 SPAG1 SPAG6 SPATA1 SPATA6L SPATS2L SPECC1L SPIDR SPINDOC SPOPL SPPL3 SPRING1 SRCAP SRF SRGAP2 SRGAP2C SRM SRRD SRRM2 SRSF2 SRSF9 SRXN1 SSBP3 SSBP4 SSH2 ST6GAL1 ST6GALNAC3 ST6GALNAC6 ST8SIA1 STAG1 STAMBPL1 STAT5B STAU2 STEAP1B STIM2 STIMATE STK10 STK11 STK17B STK24 STK39 STRADB STRBP STRN STRN3 STT3B STUB1 STX2 STX6 STXBP2 STXBP4 STXBP5 SUMF1 SUN2 SUSD1 SV2C SYDE2 SYNC SYNE2 SYNJ2BP SYTL3 TAB2 TAB3 TADA2B TAF10 TAF4B TANC2 TAP2 TAPT1 TARDBP TATDN2 TBC1D10B TBC1D14 TBC1D19 TBC1D22A TBC1D2B TBC1D32 TBC1D5 TBCEL TBCK TBL1X TBL1XR1 TBXAS1 TCEA2 TCF12 TCF20 TCF3 TCF7 TCFL5 TDRD3 TENT4A TENT5C TERF2 TESK1 TEX14 TFCP2 TFDP1 TFEB TG TGFB1 TGFBR1 THADA THAP11 THAP12 THEMIS TIAM2 TLE2 TLK2 TLN1 TLNRD1 TLR1 TM9SF3 TMBIM4 TMCC1 TMED7 TMEM117 TMEM120B TMEM127 TMEM131 TMEM135 TMEM156 TMEM161B TMEM181 TMEM203 TMEM238 TMEM250 TMEM259 TMEM268 TMEM62 TMEM65 TMOD1 TMSB10 TMSB4X TMTC2 TNFSF12 TNFSF8 TNKS TNKS2 TNRC6A TOP2B TOP6BL TOX TOX2 TP53INP1 TPGS1 TPK1 TPRG1L TPT1 TRAK1 TRAPPC10 TRAPPC12 TRAPPC5 TRAPPC8 TRAPPC9 TRERF1 TRIM24 TRIM28 TRIM34 TRIM59 TRIM66 TRIOBP TRPC1 TRPS1 TSC22D1 TSHZ2 TSNAX TSPAN18 TSPAN5 TSR3 TTC19 TTC33 TTC9 TUT1 TVP23C TXK TXNDC16 TXNDC5 TXNIP TXNL4A U2AF1 UBAC1 UBALD2 UBASH3B UBE2F UBE2H UBE2M UBE2O UBE2Q1 UBE2R2 UBE2S UBE2V1 UBE2W UBE2Z UBE3C UBFD1 UBR3 UGCG ULK1 ULK4 UMAD1 UNC93B1 UPF1 URI1 USP12 USP13 USP24 USP25 USP32 USP46 USP7 USP9Y UST UTRN VAMP2 VAV3 VEGFB VIM VKORC1 VKORC1L1 VOPP1 VPS13B VPS13C VPS33A VPS33B VPS41 VPS54 VTI1A VWA8 WDPCP WDR7 WDR81 WIZ WNT5B WRNIP1 WSB2 WWOX WWP1 XKR6 XPC XPO6 XPO7 XPR1 XRCC4 XRN1 XRRA1 XYLT1 YBX3 YPEL3 YRDC YTHDF1 YWHAH ZBED4 ZBTB11 ZBTB16 ZBTB22 ZBTB7A ZC4H2 ZCCHC14 ZCCHC2 ZCCHC7 ZCWPW2 ZDHHC18 ZDHHC2 ZDHHC20 ZDHHC8 ZEB1 ZFAND3 ZFC3H1 ZFP91 ZFPM1 ZFYVE28 ZHX3 ZMIZ1 ZMYM4 ZMYM6 ZMYND11 ZMYND19 ZNF12 ZNF251 ZNF282 ZNF316 ZNF337 ZNF358 ZNF407 ZNF48 ZNF512B ZNF513 ZNF544 ZNF565 ZNF579 ZNF587B ZNF598 ZNF609 ZNF626 ZNF639 ZNF652 ZNF700 ZNF709 ZNF710 ZNF75D ZNF775 ZNF777 ZNF782 ZNF787 ZNF81 ZNF831 ZNF839 ZNF852 ZNF865 ZNRF1 ZNRF2 ZRANB3 ZSCAN32 ZSWIM5 ZSWIM6 ZSWIM9 ZXDC

Column: rccm.202501-0217OCS2.xlsx-Table_S7_Sheet_2-names
Genes (1298): ABCB10 ABCC1 ABCF2 ABHD14A ABHD17A ABHD6 ABL1 ABR ACAA2 ACAD11 ACBD3 ACSL4 ADAMDEC1 ADARB1 ADD1 ADK ADNP AEBP2 AFDN AFF3 AFG2A AGFG1 AGO4 AGPAT3 AHCYL2 AKAP13 AKNAD1 AKT1 AKT3 ALCAM ALMS1 ALYREF AMBRA1 ANGPTL1 ANKHD1 ANKIB1 ANKMY1 ANKRD13A ANKRD16 ANKRD17 ANKRD28 ANKRD44 ANKS1A ANKUB1 AP3B1 APOO APPL2 ARAP2 ARB2A ARF6 ARFGEF1 ARHGAP15 ARHGAP19 ARHGAP24 ARHGAP32 ARHGAP35 ARHGAP42 ARHGEF18 ARHGEF5 ARID1B ARIH1 ARL15 ARL2 ARL8A ARMC9 ARMH4 ARPC1A ARPC1B ARPC4 ARSB ASAP1 ASCC3 ASPHD2 ASXL1 ATF7 ATG7 ATMIN ATP11B ATP11C ATP5PO ATP8A1 ATP8B1 ATP8B2 ATPAF1 ATR ATRN ATXN1 ATXN7 AUH AUTS2 AVEN AXIN1 B3GALT6 B4GALT5 BABAM2 BACC1 BACH2 BAHD1 BAIAP2L1 BANK1 BBS9 BCAS3 BCL11B BCL2 BCL3 BCL7C BCL9L BCR BEST1 BHLHE41 BICRAL BIRC6 BLK BLOC1S1 BMI1 BMP2K BMPR2 BOD1 BOLA2 BPNT2 BRD10 BRD7 BRI3 BRI3BP BTBD6 BTBD7 BTG1 BTRC C11orf65 C11orf68 C11orf71 C17orf100 C17orf67 C1orf115 C1orf122 C1orf50 C2CD5 C2orf81 C7orf25 C8orf82 CAB39 CAMK1D CAMK2D CAMK4 CAMKMT CAMSAP1 CAPN3 CAPNS1 CAPS2 CARD11 CARD9 CARM1 CASD1 CASK CASTOR2 CBFA2T2 CBLB CBX4 CCDC102A CCDC146 CCDC61 CCDC7 CCDC71L CCDC85C CCDC88C CCDC9 CCDC91 CCDC92 CCL4 CCNG2 CCNH CCNQ CCNY CCNYL1 CCSER1 CD2 CD200R1 CD247 CD302 CD3D CD3E CD7 CD81 CD96 CDC34 CDC42SE2 CDIPT CDK14 CDK19 CDK2AP1 CDKAL1 CDKL1 CDR2 CDV3 CDYL CEBPB CELF2 CENPB CENPP CEP120 CEP128 CERS6 CHKA CHKB CHMP4A CHPT1 CHST11 CHST14 CHSY1 CIDEB CKLF CLIP2 CLIP4 CLK2 CLPTM1L CLYBL CMC1 CMTM3 CNNM2 CNNM3 CNNM4 CNOT11 CNOT6 CNPY2 COBLL1 COG5 COG8 COL19A1 COMMD10 COMMD3 COMMD7 COP1 COPRS CORO2B CPEB3 CPED1 CPQ CPT1A CR1 CRADD CRAMP1 CRIP1 CSAD CSGALNACT1 CSGALNACT2 CSNK1G2 CSNK2A2 CSNK2B CTBP1 CTCF CTDNEP1 CTDSP2 CTSD CTSZ CTU1 CUL3 CXCR3 CYBA CYRIA DAB1 DBP DCAF15 DCUN1D2 DDX39B DEAF1 DENND1A DENND1B DENND4A DENND5A DENND5B DEXI DGAT1 DGKG DGKZ DHFR DHX34 DIABLO DIAPH2 DISC1 DISP1 DLG1 DLG2 DMWD DNAAF10 DNAAF5 DNAH8 DNAJC5 DNLZ DNM2 DNM3 DOCK10 DOCK2 DOCK8 DOCK9 DPH6 DPY19L1 DPYD DRC8 DTX1 DTX4 DUS1L DUSP16 DUSP5 DYNLL2 DYNLT2B DYRK1A E2F4 E2F5 EBF1 ECI1 EEF1G EEFSEC EEIG2 EFCAB13 EFHD2 EGLN1 EHBP1 EHBP1L1 EID2 EIF3B EIF4A1 EIF4E3 EIF4G3 ELMO1 ELP4 EMG1 EML5 ENDOG ENTR1 EPC2 EPM2A ERC1 ERMP1 ERO1A ESRRA ESYT2 ETS1 ETV6 EVI2B EXOC4 EXOC6B EXOC8 EXT1 FAAH2 FAF1 FAM107B FAM117A FAM117B FAM120A FAM149B1 FAM168A FAM168B FAM193A FAM20B FAM3C FAM43A FAM89B FAN1 FAR2 FBH1 FBRSL1 FBXL14 FBXL15 FBXL17 FBXL6 FBXO10 FBXO11 FBXO2 FBXO33 FBXO46 FBXW4 FBXW7 FBXW8 FCHSD2 FCRL1 FDX2 FER FGD4 FHIT FILIP1L FIRRM FKBP5 FKTN FMNL1 FNDC3A FOCAD FOXK1 FOXK2 FOXN3 FOXO1 FOXO3 FOXP4 FPGT FRAT1 FRAT2 FUT7 FUT8 FXN FYB1 FYN GAB1 GAB2 GABBR1 GALNT1 GALNT10 GALNT7 GALNTL6 GAREM1 GAS7 GBGT1 GCLC GDAP1 GIMAP4 GIMAP5 GIMAP7 GIPC1 GIT1 GLCCI1 GLI4 GLRX5 GLS GLYATL1 GMDS GNA12 GNAI2 GNAS GNB1 GNLY GOLGA8A GPD2 GPHN GPR137B GPS2 GRAP2 GRAPL GRK3 GRK6 GSK3A GSPT1 GTF2H4 GTPBP6 GZMM H1-10 H1-2 H1-3 H1-4 H1-5 H2AC13 H2AC16 HABP4 HDAC4 HDAC8 HDAC9 HDGF HDGFL2 HEBP2 HECA HECTD4 HEG1 HERC1 HERC3 HFM1 HGH1 HIBCH HIC2 HIPK2 HIRA HLA-A HLA-DPB1 HLA-DQA1 HLA-DRB1 HMGXB3 HNRNPAB HNRNPD HNRNPUL2 HOOK2 HS2ST1 HS6ST1 ICE1 IER5 IFFO2 IFI30 IFITM2 IFNAR2 IFNLR1 IFT54 IFT80 IGF1R IGF2R IGFLR1 IKZF1 IL13RA1 IL2RG IL32 IL7R IMMP2L IMP3 INKA2 INO80B INPP4A INPP4B INPP5A INSL6 INVS IPO4 IQGAP2 IRAK3 IRF2BP1 IRF9 ITFG1 ITPKB ITPR2 JADE3 JAK2 JAZF1 JMJD7 JMJD8 JUND KANSL1L KAT2B KCMF1 KCNH8 KCNIP2 KCNMB3 KCNQ1 KCNQ5 KCTD17 KCTD2 KDM1A KDM3B KDM4A KHDRBS1 KHDRBS2 KIAA1958 KIAA2013 KIF13A KIFC2 KLF11 KLF12 KLF13 KLF2 KLHDC10 KLHL2 KLHL5 KLRG1 KLRK1 KMT2A KMT2B L3MBTL4 LACTB LARGE1 LARP4B LCORL LDAH LDB1 LEF1 LFNG LIME1 LMF1 LMNB2 LMO2 LOC102724594 LPAR6 LPGAT1 LPP LRBA LRRC14 LRRC37A3 LRRC8C LSM14B LTB LY75 LYL1 LYN MACC1 MACROD2 MALT1 MAML1 MAML2 MAML3 MAN1A1 MAP2K1 MAP2K2 MAP2K4 MAP3K1 MAP3K10 MAP3K2 MAP3K3 MAP3K5 MAP4K3 MAP4K4 MAPK1 MAPK14 MAPK3 MAPK8 MAPK9 MAPKAP1 MARCHF1 MARCHF2 MARCHF9 MARCKS MARK2 MARK3 MARK4 MAST2 MAZ MBD2 MBD3 MBD5 MBNL1 MBTD1 MCM9 MCU MDFIC MED12L MED13L MED26 MEF2A MEGF9 METRN METRNL METTL15 MEX3C MFHAS1 MFSD12 MFSD6 MGAT4B MGAT5 MIB1 MICALL1 MICU3 MKNK2 MLLT1 MLYCD MMP17 MMP24 MMP24OS MOGS MOSMO MOXD1 MPND MRGBP MS4A6E MSANTD2 MSRB2 MTA1 MTAP MTCP1 MTFR1 MTMR1 MTMR8 MTURN MXD4 MXI1 MYCBP MYO1D MYO5A MYO9B MYPOP MYRIP MZT2A MZT2B N4BP1 NADK2 NAGLU NBAS NBEA NBEAL1 NBEAL2 NBPF26 NCAPD2 NCEH1 NCK2 NCOA2 NCOA6 NDST2 NDUFA11 NDUFA13 NDUFA7 NDUFAF6 NDUFB8 NDUFC2 NEK7 NELFB NENF NETO1 NFKB1 NICN1 NIPAL2 NLK NME1 NME2 NOTCH2 NPHP3 NPIPB13 NPTN NR2C2 NR3C2 NRF1 NRIP1 NSF NSMCE2 NSMCE3 NSMF NT5C2 NUDT3 OGFRL1 OOEP OPN3 ORAI1 ORAI3 OSBP OSBPL10 OSBPL11 OTUD1 OVOL2 OXNAD1 P2RX5 PABPN1 PACS1 PACS2 PALM2AKAP2 PAM PAM16 PAN3 PAQR3 PARL PARP4 PATZ1 PAWR PAXBP1 PBRM1 PBX2 PBX3 PCCA PCNX1 PDCD7 PDE3A PDE3B PDE4D PDE5A PDE7A PDE7B PDE8A PDS5A PDSS2 PDXP PEAK1 PEBP4 PELI2 PEX6 PFN1 PGAM5 PGAP6 PGP PGRMC2 PHACTR2 PHC2 PHF10 PHLPP1 PI4K2B PICALM PIGF PIGK PIK3CA PIK3R2 PIK3R5 PINK1 PINX1 PIP4K2A PITPNA PITPNC1 PKD2L2 PKN1 PLCL1 PLCL2 PLEKHA7 PLEKHG7 PLEKHM2 PLEKHO1 PLEKHO2 PLSCR3 PLXNC1 PMF1 PNRC1 POLR2J3 POM121C POU2F1 PPAN PPFIA1 PPM1L PPP1R12B PPP1R13B PPP1R14B PPP1R16B PPP1R35 PPP1R3F PPP1R9A PPP2R2D PPP2R3B PPP2R5A PPP3CA PPP3CB PPP3R1 PPP6R1 PRCD PRDM1 PREX1 PRH1 PRIM2 PRKACA PRKCA PRKCB PRKCE PRKCH PRKD1 PRKN PRPF40B PRR5 PSD3 PSMA2 PTBP2 PTEN PTK2 PTOV1 PTP4A2 PTPN12 PTPN18 PTPRA PTPRC PTPRCAP PTPRJ PTPRK PUM2 PWWP2B PXDC1 PXMP2 PYCR2 PYHIN1 QKI R3HCC1L R3HDM2 RAB11FIP2 RAB11FIP3 RAB12 RAB21 RAB22A RAB40C RAB4B RABGAP1L RABL6 RAD23B RAD50 RAD51B RAI1 RALBP1 RALGAPA2 RALGDS RALGPS2 RANBP9 RAP1GAP2 RAP2A RAPGEF1 RAPGEF2 RAPGEF5 RAPGEF6 RASA1 RASA2 RASA4 RASGRP1 RASSF3 RB1 RBFOX2 RBM14 RBM15B RBM27 RBM38 RCAN1 RCC1L RCOR1 RCSD1 REEP3 RERE RETREG1 RETREG2 RFNG RFX3 RFX7 RGPD8 RGS7 RHBDD1 RHOQ RIPOR2 RMI2 RNASEK RNF169 RNF187 RNF19B RNF220 RNF38 RNPEPL1 RORA RRAS RRAS2 RRP36 RUFY1 RUFY3 RUNX1 RUNX2 RYK S100A11 S1PR4 SAMD12 SAMD4B SAP30 SAP30L SARM1 SARNP SBF2 SCAPER SCFD1 SCFD2 SCLT1 SCMH1 SCN3A SCO2 SDHAF2 SEC22A SEL1L3 SELENOO SELPLG SEMA4D SEPHS1 SET SETBP1 SFMBT1 SFMBT2 SGMS1 SGPP1 SH2B2 SH3D19 SH3GLB2 SHLD2 SHPK SIAH2 SIGLEC6 SIK3 SIL1 SIPA1 SIPA1L1 SIPA1L3 SIRT1 SKAP1 SLAIN1 SLC10A7 SLC15A2 SLC15A3 SLC15A4 SLC1A5 SLC20A2 SLC22A15 SLC25A20 SLC25A23 SLC25A24 SLC25A28 SLC25A29 SLC25A42 SLC25A53 SLC2A13 SLC2A4RG SLC30A1 SLC33A1 SLC35A1 SLC35D2 SLC35F1 SLC39A10 SLC39A11 SLC52A2 SLC60A2 SLC71A2 SLC9A7 SLC9A9 SLCO5A1 SLK SMAD4 SMAP2 SMARCA2 SMARCC1 SMARCD2 SMCHD1 SMURF1 SMYD3 SNED1 SNF8 SNTA1 SNTB1 SNTB2 SNTG2 SNX15 SNX25 SNX3 SNX9 SOCS1 SOS1 SOS2 SOWAHD SOX12 SOX5 SP140 SPAG6 SPATA1 SPECC1L SPIB SPIDR SPINDOC SPOPL SPPL3 SRBD1 SRCAP SRF SRGAP2 SRGAP2C SRM SRPK2 SRRD SRRM2 SRSF2 SRSF9 SSBP2 SSBP3 SSH2 SSPN ST6GAL1 ST6GALNAC3 ST6GALNAC6 STAG1 STAT4 STAT5B STAU2 STEAP1B STIM2 STIMATE STK11 STK24 STK39 STRBP STRN STRN3 STS STT3B STUB1 STX2 STX6 STXBP5 SUMF1 SUPT3H SUSD1 SV2C SYCP3 SYNC SYNJ2BP SYNPO SYT1 SYTL3 TAB2 TADA2B TAF10 TAP2 TAPT1 TATDN2 TBC1D10B TBC1D19 TBC1D22A TBC1D32 TBC1D5 TBCEL TBCK TBL1X TBL1XR1 TBX21 TBXAS1 TC2N TCEA2 TCF12 TCF20 TCF7 TENT4A TERF2 TESK1 TET3 TEX14 TEX261 TFCP2 TFDP1 TFEC TGFB1 TGFBR1 TGFBR2 THADA THAP11 THAP12 THEMIS THRB TIAM2 TIMP2 TLE1 TLE4 TLK2 TLN1 TLNRD1 TLR9 TM9SF3 TMBIM4 TMCC1 TMED7 TMEM117 TMEM120B TMEM127 TMEM131 TMEM135 TMEM163 TMEM164 TMEM181 TMEM203 TMEM238 TMEM250 TMEM259 TMEM268 TMEM35B TMEM64 TMEM65 TMSB4X TMTC2 TNFSF12 TNFSF8 TNIK TNKS TNKS2 TNRC6A TOP2B TOX TPGS1 TPK1 TPRG1L TRAF3 TRAK1 TRAPPC10 TRAPPC12 TRAPPC5 TRAPPC8 TRAPPC9 TRERF1 TRIM24 TRIM28 TRIM34 TRIM44 TRIM5 TRIM59 TRIO TRIP12 TRPC1 TRPS1 TSC22D1 TSNAX TSPAN33 TSPAN5 TSR3 TTC19 TTC7A TTC9 TUT1 TVP23C TXLNB TXNDC5 TXNIP TXNL4A U2AF1 UBALD2 UBASH3B UBE2E2 UBE2H UBE2M UBE2O UBE2Q1 UBE2R2 UBE2S UBE2V1 UBE2W UBE2Z UBE3C UBFD1 UBR3 ULK1 ULK4 UMAD1 UNC93B1 UPF1 URI1 USP12 USP24 USP25 USP32 USP9Y UST UTRN UVRAG VAV3 VEGFB VIM VKORC1 VKORC1L1 VOPP1 VPS13B VPS41 VPS50 VPS54 VWA8 WDPCP WDR7 WEE1 WRNIP1 WSB2 WWOX WWP1 XKR6 XPO6 XPO7 XPR1 XRCC4 XRRA1 XYLT1 YBX3 YPEL1 YPEL3 YRDC YTHDF1 YWHAH ZBTB11 ZBTB6 ZBTB7A ZC3H12B ZC4H2 ZCCHC2 ZCCHC7 ZCWPW2 ZDHHC14 ZDHHC18 ZDHHC2 ZDHHC20 ZDHHC21 ZDHHC8 ZEB1 ZEB2 ZFAND3 ZFC3H1 ZFP91 ZFPM1 ZHX3 ZMYM4 ZMYND11 ZMYND19 ZNF12 ZNF235 ZNF251 ZNF337 ZNF358 ZNF407 ZNF438 ZNF48 ZNF544 ZNF565 ZNF579 ZNF587B ZNF598 ZNF609 ZNF626 ZNF652 ZNF670 ZNF700 ZNF709 ZNF710 ZNF75D ZNF775 ZNF777 ZNF780B ZNF782 ZNF787 ZNF804A ZNF81 ZNF831 ZNF852 ZNF865 ZNRF2 ZRANB3 ZSCAN32 ZSWIM6 ZSWIM9 ZXDC
